Paper: PMC7387553 (part 1 of 2)
Source: Rummagene, which extracts columns of genes from supplementary tables. Genes are given as human symbols even where the study used another organism, and not in the table's order.

Column: 41467_2020_17477_MOESM6_ESM.xlsx-Trans-eQTLs-Trans-eGene; 41467_2020_17477_MOESM5_ESM.xlsx-Table_S8-Unnamed_5
Caption: cells (10 in resting, 15 in PHA-stimulated), and one trans-eQTL in myeloid cells (Fig. **3**)  Supplementary Data 3
Genes (14): CGAS, DLGAP4, EAF2, ENTPD4, GTF2H1, HAS1, IP6K2, KRT79, MYH10, NUP155, PDE6H, RPRD1B, STAT1, STX1B

Column: 41467_2020_17477_MOESM8_ESM.xlsx-MR_analysis-Exposure; 41467_2020_17477_MOESM5_ESM.xlsx-Table_S11-Unnamed_1
Caption: instruments, the neonatal cis-eGene as exposure, and disease as outcome (‘Methods’). We tested the **5**  Supplementary Data 5
Genes (27): ACER3, ADAM15, BTN3A2, CALHM6, COMMD2, ERI1, ERMP1, FDFT1, FN3KRP, HLA-A, HLA-C, HLA-DQA1, HLA-DQA2, HLA-DRB5, HLA-G, MGST3, MICB, MIX23, PAQR8, POLR1H, RABEP1, RMI2, SERPINB6, SLC22A5, THBS1, TSPAN32, TSPO

Column: 41467_2020_17477_MOESM7_ESM.xlsx-colocalisation-Cis-eGene; 41467_2020_17477_MOESM5_ESM.xlsx-Table_S10-Unnamed_1
Caption: myeloid cells, LPS-stimulated myeloid cells, resting T cells, and PHA-stimulated T cells, respectively (Fig. **4**)  Supplementary Data 4
Genes (28): ADCY3, AFF3, BACH2, BTN3A2, CARD9, CCL20, CTSH, DGKQ, ERMP1, FAM167A, H2BC5, HLA-A, HLA-DRB1, HLA-G, IL13, IL6ST, ITGAL, LSP1, MUC1, PHOSPHO2, PLEKHM1, RERE, RGS19, SUOX, TSPAN14, UBASH3A, UBE2L3, VARS2

Column: 41467_2020_17477_MOESM5_ESM.xlsx-A_Myeloid_cells-Unnamed_1
Caption: and controlling FDR at 5% using permutation-determined P-values (‘Methods’). In myeloid cells, we identified 1**2**  Supplementary Data 2
Genes (121): ACER3, ACSL5, ADORA2B, ADRB2, ADSS2, AP2S1, ARHGEF1, C12orf57, C3AR1, CCDC32, CCL14, CCL24, CD151, CD1A, CD48, CD55, CD9, CDK5RAP2, CHSY1, CMAS, CNOT3, COG5, CPEB4, CPOX, CTSC, CTSH, CXCL16, CYTIP, CYTL1, DDX55, DNAAF1, DNAJC8, DNTTIP1, DOCK7, DTX2, DUSP14, DYSF, EIF2B2, EMP3, FOXRED1, FPR1, GAA, GASK1B, GLIPR1, GNG11, GP1BA, GSDME, HK2, HOXB2, KCNK13, KIF14, KTN1, LACTB, LILRA2, LILRB4, LY86, MAP1S, MB21D2, MICA, MKNK1, MOB3C, MPZL1, MRPL54, MRPS6, MS4A14, MTERF2, MYO15B, NAPRT, NDUFA3, NDUFAF1, NFE2L3, NFKB1, NMT2, NOP16, NUP43, OR4A16, OSCAR, OXR1, POMZP3, PPARG, PROCR, RDX, RHOU, RNASE1, RNASET2, RNF167, RPL22L1, S100P, SARS2, SETDB2, SH3PXD2A, SIGLEC12, SLC11A1, SLC25A13, SLC39A8, SLC43A2, SLF1, SPINK1, SPP1, SPPL2A, SRXN1, SYNM, TACSTD2, TAMM41, TGM3, THBS1, TIMM22, TMEM9, TPCN2, TREM1, TREML4, UBE2J1, UHMK1, VAMP4, VASH1, VASP, VNN1, VNN2, VSTM1, YIPF5, ZHX2

Column: 41467_2020_17477_MOESM5_ESM.xlsx-B_T_cells-Unnamed_1
Caption: and controlling FDR at 5% using permutation-determined P-values (‘Methods’). In myeloid cells, we identified 1**2**  Supplementary Data 2
Genes (888): AASDH, ABCB9, ABHD10, ABHD6, ABTB2, ACAD8, ACOT4, ACOX3, ACP6, ACSS2, ACYP2, ADAM15, ADAMTSL2, ADCK1, ADGRE1, ADGRL3, ADK, AFAP1, AGPAT2, AHSP, AIF1, AIRIM, AK1, AKAP11, AKAP7, AKIP1, AKIRIN1, AKR1C3, AKR7A2, AKTIP, ALDH1B1, ALG8, ALKBH3, AMACR, AMDHD1, ANKLE1, ANKRD12, ANTKMT, ANXA3, ANXA5, ANXA6, AP1M1, AP3B1, AP3M2, APIP, APPL2, ARHGAP24, ARHGEF19, ARL17A, ARL17B, ARL2, ARL4C, ARMH1, ARPC5, ASB13, ASB6, ASF1A, ASL, ASNSD1, ATG101, ATG16L2, ATP5MJ, ATP6V0D1, ATP6V0E2, ATP6V1E2, ATXN3, AVEN, B4GALT1, B9D2, BAMBI, BBS7, BCAS4, BCAT1, BCL2L13, BDH1, BIK, BIN1, BIRC5, BKGD, BLK, BLVRA, BMF, BOLA1, BPGM, BRCA1, BRI3BP, BST2, C10orf88, C1QTNF1, C1QTNF6, C1orf174, C1orf53, C2orf15, C9orf72, C9orf78, CACNA2D3, CACNG1, CALD1, CALHM6, CAST, CAT, CBR3, CBS, CBX3, CC2D1B, CCDC117, CCDC127, CCDC134, CCDC146, CCDC32, CCDC71, CCDC77, CCDC88B, CCDC92, CCL20, CCNDBP1, CCT5, CD151, CD247, CDC16, CDC23, CDC25B, CDIN1, CDK5R1, CDKAL1, CELA1, CEMIP2, CENATAC, CENPK, CENPM, CENPQ, CENPU, CEP15, CEP192, CEP44, CEP78, CEP85, CFAP410, CFD, CFLAR, CGGBP1, CHAF1A, CHCHD4, CHI3L2, CHLSN, CHMP3, CHN2, CIB1, CISD2, CLCN7, CLYBL, CNDP2, CNKSR3, CNN2, CNOT6, COG4, COL18A1, COL1A2, COMMD10, COMMD2, COMT, COMTD1, COQ2, COQ5, CORO1C, CORO2A, COX7A2L, CPA3, CPEB4, CPSF1, CPSF6, CSGALNACT1, CSTB, CTSF, CUBN, CXCL11, CYB561D1, CYB5A, CYB5D2, CYB5R2, CYBRD1, CYC1, D2HGDH, DACH1, DAGLB, DAZL, DCXR, DDA1, DDT, DDX1, DDX11, DDX18, DDX31, DDX59, DECR2, DEPDC1B, DHFR2, DHX36, DIP2B, DIS3L, DMAC2L, DNA2, DNAAF11, DNAJC25, DOCK10, DOCK7, DPP7, DPY19L2, DSG2, DTD1, DUS3L, DUSP1, DUSP3, DUT, DVL3, DYNC2I1, DYNLT2B, EARS2, ECHDC3, EDEM2, EFCAB11, EFCAB7, EID1, EIF2B2, EIF2S2, EIF5A, EIF5A2, ENDOD1, ENDOG, ENOSF1, ENTPD1, ENTR1, EPS15, EPSTI1, ERICH1, ERMP1, ERP27, ESD, ESPNL, ESS2, ETFDH, ETFRF1, EVI2B, EVI5, EVL, EXOSC5, EXOSC7, EZR, F5, FADS1, FADS2, FAIM, FAM149A, FAM167A, FAM53A, FARSB, FAS, FASTKD1, FBLN5, FBN2, FDFT1, FEM1C, FEZ2, FGD2, FLYWCH2, FOXN2, FOXO3B, FPR1, FUCA1, GAA, GALC, GALNT9, GCSH, GDE1, GDF10, GDI2, GDPD5, GET1, GFM1, GFPT1, GGCT, GGPS1, GIMAP4, GIMAP5, GINS2, GNG4, GNG8, GNGT2, GPA33, GPD1L, GPR108, GPR55, GRAMD1A, GRAMD4, GRINA, GSDMB, GSDMD, GSTCD, GSTO1, GSTT1, GUCA1B, GUCY1A1, GUF1, GZMH, H1-0, H2AC4, HAGH, HAX1, HBQ1, HCLS1, HDDC3, HDGFL3, HDHD5, HES6, HIBCH, HIKESHI, HIVEP3, HLA-A, HLA-DOB, HLA-DPB1, HLA-DQA1, HLA-DQA2, HLA-G, HOPX, HPCAL4, HPF1, HPGD, HPS5, HSDL2, HSF2BP, HSP90B1, HVCN1, IDH1, IFI27L1, IFI27L2, IFIT5, IFITM3, IFNAR1, IFRD1, IL10RB, IL13, IL16, IL6, IL6ST, IMMP2L, INAFM1, INF2, IQCK, IQCN, IRAK1BP1, IREB2, IRF5, IRF8, ISYNA1, ITFG2, ITGB2, ITGB3BP, ITGB7, IVD, JAML, JOSD1, KAT2B, KATNAL1, KCTD21, KIAA0232, KIAA0513, KLF11, KLHL18, KLHL27, KLRD1, KLRG1, KRT1, KRT72, KYAT3, L3MBTL3, LAMA5, LAP3, LCLAT1, LDHC, LDLRAP1, LGALS3, LHPP, LIAS, LILRA6, LKAAEAR1, LLGL2, LMCD1, LPIN1, LPL, LRPAP1, LRPPRC, LRR1, LRRC57, LRRC58, LSG1, LSP1, LTBP3, LXN, LY86, LYPLAL1, LYRM4, LYSMD4, MACF1, MACIR, MACROH2A2, MAEA, MAN2B1, MAN2C1, MANBA, MAP1LC3B, MAP3K11, MAP6D1, MAPKAPK5, MAVS, MBD3, MBTPS1, MCAT, MCCC1, MCM9, MCMBP, MCOLN2, MDFIC, MEAF6, MECR, MED16, MEGF8, MESP1, METTL27, METTL3, MFGE8, MFSD6, MGAT3, MIB2, MLKL, MMAA, MMACHC, MMUT, MOK, MON1B, MORN3, MPPE1, MPRIP, MPZL2, MRI1, MRM1, MRM3, MRPL14, MRPL2, MRPL36, MRPL39, MRPL48, MRPL54, MRPS22, MRPS31, MRS2, MT1E, MT1G, MT1H, MT2A, MTERF3, MTHFD1L, MTHFR, MTOR, MTPAP, MTRF1, MTRF1L, MTSS1, MTX2, MUC1, MYC, MYO10, MYOM1, MYOM2, N4BP1, NAAA, NAGPA, NANP, NBN, NCAPD2, NCAPD3, NCF2, NCLN, NCOA7, NDFIP1, NDUFA12, NDUFA3, NDUFAF1, NDUFAF8, NDUFS5, NECAP1, NEIL2, NEXN, NFE2L3, NFX1, NFXL1, NINJ1, NINJ2, NINL, NIPAL4, NKIRAS1, NLRP2, NME6, NMNAT3, NMRAL1, NMT2, NNT, NOM1, NOP10, NOP53, NPHP3, NQO2, NR2F6, NSUN2, NSUN4, NT5C2, NT5DC2, NTPCR, NUDT14, NUDT2, OAT, OCEL1, OMA1, ORMDL1, ORMDL3, OSGEP, OXNAD1, P4HTM, PACC1, PADI4, PAK4, PALLD, PAM, PAQR8, PARP10, PARP4, PBK, PCCB, PCID2, PCM1, PCMTD2, PDCD2, PDE1B, PDE9A, PDGFRB, PDIA4, PDXK, PEPD, PEX11B, PEX11G, PEX5, PEX6, PGAP6, PGGHG, PGGT1B, PGM2L1, PHC2, PHPT1, PHTF1, PI16, PIDD1, PIGC, PIGU, PIK3IP1, PIMREG, PKHD1L1, PKN3, PLAC8, PLCB2, PLCG1, PLCH2, PLEKHA1, PLEKHG3, PLEKHM1, PLGLB1, PLIN2, PLPBP, PLPP1, PNMA2, PNMA8A, PNO1, PNPLA7, PNPT1, POGLUT1, POGLUT3, POLE4, POLG, POLR1D, POLR1G, POLR1H, POLR3H, POLR3K, POP5, POR, POU6F1, PPA1, PPIL1, PPM1F, PPP1R21, PPP2R3C, PPWD1, PRADC1, PRELID1, PRKAR1B, PRMT2, PRMT3, PRORP, PRPSAP1, PRPSAP2, PRSS21, PSAT1, PSMB4, PSMB5, PSMB9, PSMD14, PTDSS2, PTGR1, PTK2B, PTPN22, PTPRD, PWP1, PYHIN1, QDPR, QRICH1, QSOX1, RAB14, RAB24, RAB27B, RAB29, RAB40B, RABEP1, RAC1, RAC2, RAD51, RAD54L, RALB, RALGPS1, RASAL1, RASL11B, RBCK1, RBL2, RBM11, RBM43, RCN1, RCSD1, RDH10, REX1BD, RFX2, RGS1, RGS12, RIBC2, RIGI, RIMKLA, RIPK2, RIT1, RMI2, RNF14, RNF169, RPA2, RPAP2, RPL36AL, RPL7L1, RPL8, RPS21, RPS26, RPS6KA2, RPSA, RRBP1, S100A10, S100P, SACM1L, SAMM50, SARS2, SCAMP5, SCAND1, SCD5, SCNN1A, SCNN1D, SDHA, SEC16A, SEC61B, SELENOF, SELENOK, SELENOW, SEMA4D, SERPINE2, SERPINF2, SERTAD1, SETDB2, SETMAR, SFT2D1, SFXN2, SFXN4, SGK1, SH2D3C, SH3PXD2A, SH3TC1, SH3YL1, SHISA2, SHKBP1, SHMT1, SIGIRR, SKAP2, SKIC2, SLC16A7, SLC16A9, SLC1A4, SLC22A5, SLC23A3, SLC25A16, SLC25A19, SLC27A2, SLC29A3, SLC30A9, SLC35A1, SLC35B4, SLC35F2, SLC66A2, SLC7A5, SLC9D1, SMAGP, SNCA, SNRNP25, SNX19, SNX25, SP140, SPAG7, SPATA20, SPIRE1, SPP1, SPRY2, SRBD1, SRD5A1, SRP14, SRR, SRXN1, SSR3, STAMBPL1, STARD5, STIMATE, STK33, STMN3, STRC, STX2, STX4, SUCLG2, SULT1B1, SUN2, SUPT3H, SURF1, SYTL3, TAF1B, TAGLN, TAMM41, TAP2, TBC1D2B, TBC1D7, TBCD, TBCK, TC2N, TCEA2, TCEA3, TCIRG1, TDRD7, TDRKH, TECPR1, TEDC2, TFB1M, TFCP2, THBS1, THG1L, TIMCC, TIMELESS, TIMP2, TKT, TM7SF3, TMEM120A, TMEM128, TMEM156, TMEM179B, TMEM217, TMEM71, TMEM80, TMPRSS3, TMTC4, TMX2, TMX4, TNFRSF10A, TNFRSF14, TNS3, TOGARAM2, TOMM7, TOP1MT, TOP6BL, TP53I13, TPM2, TPP2, TPRG1L, TRA2A, TRAF1, TRAP1, TRAPPC4, TRAT1, TRIOBP, TRIP10, TRIT1, TRMO, TRNT1, TSC22D2, TSPAN32, TSPAN33, TSPO, TSTD1, TTC13, TUBB2A, TUBB6, TUFM, TUFT1, TUSC1, TXN, TYW1, U2AF1L4, UBA6, UBA7, UBASH3A, UBE2F, UBE2Q2, UCHL1, UFSP2, UHMK1, UPB1, UPF3A, UQCRH, UROS, USP32, VAMP5, VAPA, VASH1, VEGFB, VMA12, VWDE, WDR18, WDR48, WDR6, WDR86, WIPI2, WNT7A, WRAP73, WWOX, XAB2, XBP1, XPC, XRN1, XYLB, YBEY, YEATS4, ZBTB45, ZC3H3, ZC3H8, ZDHHC8, ZFAND2A, ZFP90, ZGRF1, ZMYM5, ZNF239, ZNF283, ZNF286A, ZNF334, ZNF346, ZNF37A, ZNF410, ZNF423, ZNF500, ZNF548, ZNF586, ZNF589, ZNF624, ZNF626, ZNF695, ZNF772, ZNF79, ZNF816, ZNF84, ZNF85, ZNF91, ZNF98, ZNG1B, ZNHIT3, ZSCAN29

Column: 41467_2020_17477_MOESM4_ESM.xlsx-A_resting_myeloid_cells-Cis-eQTLs_in_resting_myeloid_cells
Caption: cells yielded a larger number of cis-eQTLs and associated genes (eGenes) than resting cells (**1**)  Supplementary Data 1
Genes (129): ABCC3, ACCS, ACER3, ADK, ADRB2, AMFR, ANAPC13, BLVRB, BTN3A2, C1orf122, CARD8, CCT8, CD151, CD86, CFAP95, CFD, CHST13, CHURC1, CLEC2B, CMKLR1, CPNE1, CRIPT, CRYZ, CTSH, CYP4V2, DCTN5, DDT, DEMA1, DHRS7, EEF1AKMT3, EIF5A, EMP3, FDFT1, FUCA1, FXYD5, GASK1B, GNLY, GRINA, GSTT1, HBZ, HCLS1, HLA-A, HLA-C, HLA-DQA1, HLA-DQA2, HLA-DRB1, HLA-DRB5, HLA-G, IGFLR1, IPO8, IRF2BPL, IRF5, KCNMA1, KCTD10, KTN1, LAMP1, LGALS2, LIAT1, LILRA3, LIPA, LPCAT2, LRRC25, LY86, LYZ, MGST3, MIX23, MRPL51, MRPL54, MUC20, NAGK, NDUFA12, NDUFA3, NDUFS5, NFXL1, NOP10, NQO2, NSA2, NUDT2, NUDT7, OR4A16, PEX6, PGAP6, PIGP, PLBD1, POLR1D, PPIL3, PPP1CB, PRKCB, RABEP1, RAD21, RAD51C, RNASE1, RNASET2, RNF167, RNPEP, RPS26, RYBP, SCGB3A1, SHTN1, SLC11A1, SLC25A13, SLC37A2, SLC38A1, SPATA20, SPI1, STAT6, SVBP, TACSTD2, TFG, TIMM10, TMEM176A, TMEM176B, TOMM5, TOMM7, TRAPPC4, TRAPPC6B, TRIM4, TRPC4AP, TYW1B, UCP2, UNC50, VAMP8, VMO1, WAC, WDR41, XYLT1, ZFAND2A, ZNF266, ZSWIM7

Column: 41467_2020_17477_MOESM4_ESM.xlsx-B_LPS-stimulated_myeloid_cells-Cis-eQTLs_in_LPS-stimulated_myeloid_cells
Caption: cells yielded a larger number of cis-eQTLs and associated genes (eGenes) than resting cells (**1**)  Supplementary Data 1
Genes (360): ABCC3, ABHD2, ACADVL, ACCS, ACER3, ACSL5, ADA2, ADK, ADORA2B, ADSS2, AGPAT2, AKR1B1, AKR7A2, AMFR, ANAPC13, ANKDD1A, ANKLE2, ANXA5, AP2S1, AP3B1, AP3M1, AP4E1, APIP, ARHGEF1, ATP13A1, ATP8B4, BLTP3A, BLVRB, BTN3A2, C12orf57, C22orf42, C3AR1, CALHM6, CAMSAP2, CARD8, CARD9, CC2D1B, CCDC32, CCL14, CCL24, CD151, CD1A, CD300C, CD48, CD55, CD86, CD9, CDA, CDK5RAP2, CEP192, CFAP95, CFD, CFLAR, CHPT1, CHST13, CHSY1, CHURC1, CIB1, CLDN23, CLEC1A, CLEC2B, CLEC4D, CMAS, CMKLR1, CNN2, CNOT3, COG5, COMMD5, CPEB4, CPNE1, CPOX, CRIPT, CRISPLD2, CRYZ, CTSC, CTSH, CUL5, CXCL16, CYB5R2, CYTIP, CYTL1, DARS1, DCTN5, DDT, DDX55, DEMA1, DGKQ, DHRS7, DHX32, DIP2B, DNAAF1, DNAJC15, DNAJC8, DNTTIP1, DOCK7, DTX2, DUSP14, DYNLT2B, DYSF, EEF1AKMT3, EIF2B2, EIF5A, EIF6, ELOC, EMP3, EXOSC6, FAM89A, FEZ2, FMNL2, FN3KRP, FOXRED1, FPR1, FUCA1, FXYD5, GAA, GAL, GDI2, GFM1, GJB2, GLIPR1, GLMP, GLUL, GNAI3, GNG11, GNLY, GOLGB1, GP1BA, GRINA, GSDME, GSTT1, GTF2E1, H1-0, H2BC5, HAPSTR1, HBZ, HDDC2, HERC5, HK2, HLA-A, HLA-C, HLA-DPB1, HLA-DQA1, HLA-DQA2, HLA-DRB5, HMGN1, HNRNPH1, HOXB2, HSD17B12, IGFLR1, IKZF1, IMMT, INSIG1, IPO8, IQCB1, IRF2BPL, IRF5, ISCU, JUP, KCNK13, KCTD10, KDELR2, KIF14, KLHL9, KTN1, LACTB, LAIR2, LAMP1, LCLAT1, LEMD3, LEPROT, LGALS2, LIAT1, LILRA2, LILRA3, LILRB2, LILRB4, LIPA, LPCAT2, LRRC25, LY86, LYZ, MACROH2A1, MAD2L1BP, MANBA, MAP1S, MB21D2, MCTP1, MED16, MED4, MGST3, MICA, MIX23, MKNK1, MOB3C, MPZL1, MRI1, MRPL43, MRPL51, MRPS6, MS4A14, MTERF2, MTHFR, MTRR, MYH9, MYO15B, N4BP2L2, NAPRT, NDUFA12, NDUFAF1, NDUFS5, NECTIN2, NFE2L3, NFKB1, NFXL1, NMT2, NOP10, NOP16, NQO2, NSA2, NTPCR, NUCB1, NUDT2, NUDT7, NUP43, OAS1, OPTN, OSCAR, OXR1, PDPN, PEX6, PGAP6, PIGN, PIK3C2A, PJA2, POLR3K, POMZP3, PPARG, PPFIBP2, PPIL3, PPP1CB, PRKCB, PROCR, PROK2, PTER, PTGR1, RABEP1, RABEPK, RAD21, RAD51C, RDX, RHOU, RNASET2, RNPEP, RPA1, RPL22L1, RPS26, RRP12, RYBP, S100P, SARS2, SCGB3A1, SEC13, SETDB2, SF3A1, SH3PXD2A, SHKBP1, SHPK, SHTN1, SIGLEC12, SIGLEC14, SIRAL2, SLC11A1, SLC25A13, SLC25A19, SLC36A1, SLC37A2, SLC39A8, SLC43A2, SLC67A1, SLF1, SLFN11, SMARCE1, SMC6, SNRNP27, SPATA20, SPI1, SPINK1, SPNS1, SPP1, SPPL2A, SRXN1, STAT6, SVBP, SYNM, SYS1, TACSTD2, TAMM41, TFCP2, TFG, TGM3, THBS1, TIMM10, TIMM22, TMBIM4, TMEM107, TMEM109, TMEM123, TMEM14C, TMEM170B, TMEM176A, TMEM176B, TMEM33, TMEM50B, TMEM9, TNNT1, TOM1, TOMM5, TOMM7, TPCN2, TPK1, TRAPPC4, TRAPPC6B, TREM1, TREML4, TRIM4, TRIP10, TRPC4AP, TSPAN14, TSPAN33, TTC39B, TUFM, TYW1B, TYW2, UBE2J1, UCP2, UHMK1, UNC50, UROS, VAMP4, VAMP8, VASH1, VASP, VMO1, VNN1, VNN2, VRK3, VSTM1, WAC, WARS2, WDR18, WDR41, WDR6, XYLT1, YIPF5, ZBTB46, ZFAND2A, ZHX2, ZNF232, ZNF266, ZSWIM7

Column: 41467_2020_17477_MOESM4_ESM.xlsx-C_resting_T_cells-Cis-eQTLs_in_resting_T_cells
Caption: cells yielded a larger number of cis-eQTLs and associated genes (eGenes) than resting cells (**1**)  Supplementary Data 1
Genes (934): AAGAB, ABCB9, ABHD6, ACACB, ACAT1, ACCS, ACER3, ACP6, ACSS2, ACTA2, ACYP2, ADAMTSL2, ADARB1, ADAT1, ADCK1, ADCY3, ADK, AFAP1, AGA, AHI1, AIF1L, AK1, AKAP7, AKIP1, AKR1C2, AKR1C3, AKTIP, ALDH1B1, ALDH7A1, ALDH9A1, ALS2, AMFR, ANAPC13, ANK3, ANKDD1A, ANKLE1, ANKMY1, ANKRD12, ANXA11, ANXA6, AOAH, AP1M1, APIP, ARHGAP21, ARHGEF35, ARL17A, ARL17B, ARL4A, ARMH1, ARPC5, ASF1A, ASNS, ATG16L2, ATP23, ATP6V0E2, ATP6V1G2, AXIN1, B3GALNT1, B3GALT6, B3GLCT, B4GALT1, BACH2, BANF1, BARD1, BBS2, BCAS4, BCKDHA, BCL2L13, BEND4, BLK, BLTP3A, BLVRB, BRK1, BTN3A1, BTN3A2, C11orf21, C12orf43, C17orf75, C18orf21, C1QTNF1, C1QTNF6, C1orf174, C2orf15, C9orf72, C9orf78, CACHD1, CACNG1, CALD1, CALHM6, CAMKK2, CAMSAP1, CANT1, CAPN11, CARD8, CARS2, CAST, CBLN3, CBR3, CBR4, CC2D1B, CCDC127, CCDC146, CCDC66, CCDC77, CCDC92, CCT8, CD151, CD247, CD52, CD93, CDC16, CDC42, CDC42SE2, CDC7, CDK10, CDK2AP1, CDK5R1, CDK5RAP2, CELA1, CEMIP2, CENATAC, CENPK, CENPN, CENPV, CEP104, CEP192, CERS5, CFAP410, CFAP95, CFAP97, CFD, CGGBP1, CHAF1A, CHI3L2, CHMP2B, CHPT1, CHURC1, CIB1, CIPC, CLCN7, CLEC11A, CLEC12A, CLEC2B, CLIP3, CLYBL, CMTM7, CMTM8, CNN2, CNN3, CNOT6, COL18A1, COL1A2, COMMD2, COMMD5, COMMD6, COPG2, COQ5, CORO2A, COX7A2L, CPA3, CPA5, CPNE1, CPSF1, CPT1B, CRBN, CRIPT, CRNKL1, CRYZ, CSGALNACT1, CSGALNACT2, CTSB, CTSF, CTSH, CTSK, CTU2, CUBN, CWF19L2, CYB5A, CYBRD1, CYP4V2, CYTIP, D2HGDH, DACH1, DAGLB, DCAF4, DCP2, DCTN5, DCXR, DDT, DDTL, DDX11, DDX31, DDX55, DDX59, DECR2, DEMA1, DGCR8, DGKQ, DHFR2, DHRS11, DHX32, DHX36, DHX58, DIXDC1, DNAAF11, DNAJC15, DOCK10, DOCK7, DPF2, DPY19L1, DPYSL4, DR1, DRAM2, DUS3L, DUSP1, DUSP14, DUT, DYNC2I1, DYNLT2B, EBPL, EEF1AKMT3, EIF2A, EIF2B2, EIF3B, EIF5A, ENDOG, ENOSF1, EPDR1, EPHX2, EPSTI1, ERICH1, ERMAP, ERMP1, ERP27, ESD, ETFDH, FAAH, FAAP20, FADS1, FAHD1, FAM107B, FAM117B, FAM120B, FAM149A, FAM171A1, FAM241A, FAM76B, FAS, FASTKD1, FBLN5, FBXO28, FDFT1, FECH, FEM1C, FEZ2, FN3KRP, FOXK2, FOXN2, FOXRED1, FPR1, FSD1, FUCA1, FXYD5, GALC, GATAD2A, GCAT, GCDH, GDI2, GDPD5, GGT7, GIMAP4, GIPC3, GIT1, GLMP, GLRX5, GNAI3, GNB1L, GNG8, GNS, GOLGA8B, GOLGB1, GOSR2, GPA33, GPD1L, GPR160, GPR180, GRAMD1A, GRHPR, GRINA, GSDMB, GSDME, GSR, GSTM1, GSTM3, GSTM4, GSTO2, GSTP1, GSTT1, GTF2E2, GUF1, GYG1, H1-0, HADHA, HAGH, HAUS4, HCLS1, HDDC2, HDGFL3, HEATR6, HEBP1, HES6, HIGD2A, HIVEP3, HLA-A, HLA-C, HLA-DMA, HLA-DOB, HLA-DPB1, HLA-DQA1, HLA-DQA2, HLA-DRB5, HLA-E, HLA-G, HMBOX1, HMBS, HMGN1, HNRNPH1, HNRNPL, HOXB2, HPCAL4, HPGD, HSD17B12, HSDL2, HSPBAP1, HVCN1, HYAL3, ICAM3, ICE2, IDUA, IFFO2, IFI27L2, IFITM3, IFRD1, IFT88, IGFLR1, IGHMBP2, IKZF1, IL16, IL21R, IL6, IL6ST, IMMT, IMPA1, INF2, INPP5E, INSL3, INTS4, IPO8, IQCB1, IQCN, IRF2BPL, IRF5, ISCA2, ITGAL, ITGB3BP, ITGB7, JAG2, JAML, KANK1, KAT8, KCTD10, KDELR2, KIAA0040, KIAA0513, KIF16B, KISS1R, KLF9, KLHDC4, KLHL36, KLHL9, KRT1, KRT72, KRT73, KRTCAP3, KTN1, L3MBTL2, L3MBTL3, LACTB2, LAIR2, LAX1, LCLAT1, LDHC, LDLRAP1, LEMD3, LEPROT, LGALS2, LHPP, LIAT1, LIG3, LILRA3, LIME1, LINS1, LIPA, LMBR1, LONP1, LPCAT2, LPIN1, LPP, LRATD2, LRR1, LRRC1, LRRC14, LRRC25, LRRC57, LRRC58, LRRC8C, LSG1, LSS, LTBP3, LY86, LYZ, MACF1, MAD2L1BP, MAN2C1, MAP3K11, MAP3K2, MAP6D1, MAPK13, MAPKAPK5, MASTL, MAU2, MCUB, ME3, MED16, MED29, MED4, MEGF8, METTL13, METTL18, METTL27, MGMT, MGST3, MICAL1, MICB, MIX23, MKRN2, MLH3, MLKL, MLLT11, MLST8, MON1B, MORN3, MPPE1, MPZL2, MR1, MRPL19, MRPL21, MRPL39, MRPL42, MRPL43, MRPL52, MRPL53, MRPL54, MRPS10, MRPS25, MSRA, MT1A, MT1F, MT1X, MT2A, MTERF4, MTHFR, MTMR3, MTRF1, MTRF1L, MTRR, MTSS1, MUC20, MUTYH, MXRA7, MYC, MYO10, MYOM2, N4BP1, N4BP2, N4BP2L2, NAA38, NAAA, NAGK, NANP, NAPRT, NCAPD2, NCF2, NCLN, NCOA4, NCOA7, NDUFA12, NDUFA3, NDUFS5, NELL2, NFE2L3, NFXL1, NICN1, NINJ1, NINJ2, NINL, NLRC3, NLRP2, NMB, NMNAT3, NMT2, NOL12, NOP10, NOP53, NPHP3, NPRL3, NQO2, NR2F6, NSA2, NSFL1C, NSUN2, NT5C2, NT5E, NTPCR, NUCLEOLIN, NUDT18, NUDT2, NUDT7, NUP43, OAS1, OAT, OCEL1, OMA1, OPTN, ORMDL1, ORMDL3, OSGEP, OVGP1, OXNAD1, PAQR8, PARP1, PARP10, PASK, PCID2, PCM1, PDCD2, PDE4DIP, PDE9A, PDHX, PDXK, PEX5, PEX6, PFN2, PGAP6, PGGHG, PGP, PHACTR4, PHF11, PHLDB3, PHOSPHO2, PI16, PIEZO1, PIGC, PIGN, PIGP, PIK3C2A, PIK3IP1, PILRB, PIM3, PKIA, PKN3, PKNOX1, PKP2, PLBD1, PLCH2, PLD6, PLEC, PLEKHA1, PLEKHB1, PLGLB1, PLPBP, PNKD, PNPLA7, POLR1D, POLR1E, POLR2J, POLR3E, POMZP3, POP5, POTEG, POU6F1, PPA1, PPAT, PPFIBP2, PPIL3, PPM1M, PPP1CB, PPP1R16A, PPP3R1, PPWD1, PRDX6, PRELID1, PRELID3B, PRKAG2, PRKAR1B, PRMT2, PRORP, PRPF31, PSAT1, PSD4, PSMB3, PSMB9, PSMD14, PTBP2, PTER, PTGIR, PTPN22, PTPRD, PVRIG, PXDN, PYHIN1, QDPR, QRICH1, QRSL1, RAB15, RAB24, RAB27B, RAB3GAP1, RAB40B, RABAC1, RABEP1, RAD21, RALGPS1, RASGRP3, RBL2, RBM11, RBM43, RCC1L, RCCD1, RCSD1, RDH13, RDH5, RELCH, RERE, RGMB, RGS19, RIGI, RIMKLA, RIPK2, RLN2, RMI2, RNASET2, RNF138, RNF167, ROBO3, RPA1, RPA2, RPA3, RPAP1, RPF2, RPL12, RPL13, RPL22L1, RPL36AL, RPS21, RPS26, RPS5, RPS6KB2, RPUSD4, RSU1, RYBP, SAMD3, SAMD9L, SAMM50, SARS2, SCAPER, SCGB3A1, SCNN1D, SCO1, SEC13, SELENOT, SELENOW, SEMA4D, SENP7, SERPINB1, SERPINB6, SERPINE2, SERPINF1, SERPINF2, SETDB2, SETMAR, SF3A1, SFT2D1, SFXN4, SH2D3C, SH3BP1, SH3TC1, SH3YL1, SHISA2, SHISAL2A, SHKBP1, SHMT1, SHPK, SIDT1, SIGLEC12, SIRAL2, SLC11A1, SLC22A5, SLC23A3, SLC25A23, SLC25A29, SLC25A37, SLC30A7, SLC35F2, SLC35F3, SLC38A1, SLC39A10, SLC66A2, SLC7A8, SLF1, SMAD5, SMAGP, SMAP1, SMARCE1, SMC6, SMG7, SMYD4, SNRNP25, SNRNP27, SNX16, SNX19, SNX2, SNX25, SNX29, SOX18, SP1, SP140, SPATA20, SPNS1, SPRYD4, SPSB2, SRGN, SRPRB, ST3GAL5, ST6GALNAC1, ST6GALNAC4, ST6GALNAC6, STAT6, STMN3, STOX1, STRC, STT3A, STX19, STX2, STYXL1, SULT1B1, SUMF1, SUMF2, SUN2, SUOX, SUPT3H, SURF6, SVBP, SVIL, SYMPK, SYNM, SYTL2, TAF1B, TAGLN, TAP2, TAPBPL, TBC1D15, TBC1D2B, TBCD, TC2N, TCEA3, TCFL5, TDRKH, TECPR1, TES, TFCP2, TFG, THBS1, THEM4, THG1L, TIGD5, TIMM10, TIMM22, TIPRL, TLE4, TM2D1, TMBIM4, TMC8, TMEM107, TMEM120A, TMEM128, TMEM140, TMEM14C, TMEM156, TMEM177, TMEM204, TMEM39B, TMEM41B, TMEM50B, TMEM63A, TMEM71, TMEM80, TMEM91, TMEM97, TMIE, TMIGD2, TMX4, TNFRSF10B, TNNT3, TNPO3, TNS3, TOGARAM2, TOMM5, TOMM7, TOR1B, TPCN2, TPD52, TPM2, TPP1, TPP2, TRAP1, TRAPPC2L, TRAPPC4, TRAPPC6B, TRAT1, TRIM4, TRIM66, TRMO, TRPC4AP, TSPAN14, TSPAN32, TSPAN33, TSPAN9, TSPO, TSTD1, TTC32, TTC39B, TUFM, TWSG1, TYMP, TYW1, TYW1B, U2AF1L4, UBA6, UBA7, UBAP2L, UBASH3A, UBE2F, UBE2I, UBE2L3, UBE2Q2, UBE3C, UCP2, UFSP2, UGDH, UIMC1, UPB1, UPF3A, UQCC6, UQCRH, UROS, USP32, UTP25, UTP4, VAMP1, VAMP4, VAMP5, VAMP8, VARS2, VASH1, VASP, VCL, VEZT, VMO1, VPS16, VRK3, WAC, WARS2, WASHC2C, WASHC3, WDR41, WDR48, WDR86, WDR97, WDSUB1, WIPI2, WNT7A, XBP1, XRN1, XYLT1, YBEY, YEATS4, YIPF5, ZBED11, ZBTB25, ZC3H3, ZC3H7A, ZC3H8, ZFAND2A, ZFP1, ZFP14, ZFP82, ZFP90, ZGRF1, ZHX2, ZNF211, ZNF215, ZNF232, ZNF266, ZNF30, ZNF415, ZNF418, ZNF423, ZNF429, ZNF502, ZNF548, ZNF573, ZNF586, ZNF589, ZNF593, ZNF717, ZNF721, ZNF816, ZNF83, ZNF880, ZRANB1, ZSCAN29, ZSWIM7, ZYG11B
